Paper: PMC10249313
Source: Rummagene, which extracts columns of genes from supplementary tables. Genes are given as human symbols even where the study used another organism, and not in the table's order.

Column: 13195_2023_Article_1254.pdf-9-Chemokine
Genes (20): CCL1, CCL11, CCL15, CCL17, CCL18, CCL19, CCL2, CCL22, CCL26, CCL27, CCL3, CCL4, CCL5, CCL7, CX3CL1, CXCL1, CXCL10, CXCL12, CXCL8, CXCL9

Column: 13195_2023_Article_1254.pdf-10-Chemokine
Genes (6): CCL2, CCL5, CX3CL1, CXCL10, CXCL12, CXCL8

Column: 13195_2023_Article_1254.nxml--Comparison
Caption: were investigated by two or more studies per chemokine: 14 CC motifs (see Table **2**)  Meta-analysis of studies regarding plasma/serum and CSF chemokinesRoM (95% CI)AD vs HCCCL2CCL3CCL4CCL5CCL7CCL11CCL15CCL17CCL18CCL19CCL22CCL26CCL27CXCL1CXCL8CXCL9CXCL10CXCL12CX3CL1AD vs MCIMCI vs HC
Genes (19): CCL11, CCL15, CCL17, CCL18, CCL19, CCL2, CCL22, CCL26, CCL27, CCL3, CCL4, CCL5, CCL7, CX3CL1, CXCL1, CXCL10, CXCL12, CXCL8, CXCL9
